Paper: PMC5364887
Source: Rummagene, which extracts columns of genes from supplementary tables. Genes are given as human symbols even where the study used another organism, and not in the table's order.

Column: mmr-15-04-2195.nxml--Gene
Caption: genes examined in the ID herniation groups and the controls are presented in Tables I**V**  Spearman correlation tables demonstrating the co- expression profile of GFs in the group of control lumbar discsbFGFIGFPDGF-APDGF-BPDGF-CPDGF-DPDGFRAPDFGRBVEGFTGF-b
Genes (6): FGF2 GAPDH PDGFA PDGFC PDGFD VEGFA

Column: mmr-15-04-2195.nxml--Factor
Genes (6): IGF1 PDGFA PDGFC PDGFD PDGFRA VEGFA
